Paper: PMC8860994
Gene lists read by software from the paper's tables and supplementary files (Rummagene). Names were converted to human gene symbols, whatever the organism studied; row order is not kept.

Column: dddt-16-375.nxml--Gene
Caption: described in our previous study.39 The primer sequences of relative genes are listed in **Table 2**  The Primer Sequences of Relative Genesβ-actinS1PS1PR5GNAI1KRASRAF1MER1ERK1PI3KRAC1
Genes (7): GNAI1 KRAS MAPK3 MBTPS1 RAC1 RAF1 S1PR5
